Paper: PMC11187247
Source: Rummagene, which extracts columns of genes from supplementary tables. Genes are given as human symbols even where the study used another organism, and not in the table's order.

Column: mmc1.pdf-0-Gene_Human
Genes (14): TNC, FERMT3, B2M, TNS1, EEF1A1, FERMT2, FERMT1, JAM3, TNS2, FN1, GAPDH, CLDN5, ICAM1, ITGB1
